Paper: PMC2268939
Source: Rummagene, which extracts columns of genes from supplementary tables. Genes are given as human symbols even where the study used another organism, and not in the table's order.

Column: 1471-2180-8-42.nxml--Unnamed_0
Caption: ST2 (B/TW-5) differs from that of ST11 (serovar L strains) at one locus (Table **3**)  Alelelic profiles of Sequence Types (ST) among C. trachomatisSTST1ST2ST3ST4ST5ST6ST7ST8ST9ST10ST11ST12ST13ST14ST15
Genes (10): ST14, RECK, KLF6, ST13, MMP11, SDCBP, CRYBG1, ST7, CD82, DENND2B
